Gene lists read by software from the paper's tables and supplementary files (Rummagene). Names were converted to human gene symbols, whatever the organism studied; row order is not kept.

Genes (6): MAPK14, PTEN, PLK2, PTGS2, BMI1, HMGA1
Column: v1.xml-Table_1-Symbol

Paper: PMC4034118
